Source: Rummagene, which extracts columns of genes from supplementary tables. Genes are given as human symbols even where the study used another organism, and not in the table's order.

Genes (17): ALDOC SRSF9 GLUD1 HIF1A PRKG1 PKLR LDHA SLC1A5 GPI GLS2 PGAM1 GAPDH TPI1 SLC2A1 HK2 GOT1 PFKFB4
Column: cells-14-00388.nxml-Table_1-Name

Paper: PMC11898799
